Paper: PMC12004108
Gene lists read by software from the paper's tables and supplementary files (Rummagene). Names were converted to human gene symbols, whatever the organism studied; row order is not kept.

Column: mmr-31-06-13523.nxml-Table_IV-Gene_name
Genes (33): ABCD1, ARID1A, CASZ1, CD7, CSF1, ELANE, ERAP2, GLUD2, HBA1, HBA2, HBB, HBD, JUND, MAP1B, MIER2, MTHFS, NPHP4, OLIG1, OXT, PABPN1, PML, RAB7A, RHOG, RNPEPL1, SERPINA1, SLC24A4, SLC25A22, SLC26A1, SLC29A1, TAPBP, TECR, TEX22, TGFB1

Column: mmr-31-06-13523.nxml-Table_IV-Gene_name_1
Genes (32): ADORA3, AHDC1, ALOX15, CBFA2T3, CBS, CHERP, CXCL8, CXCR3, DLGAP4, FTH1, HBG1, HBG2, HLA-DQB1, HLA-DRB5, HSPB1, INF2, IRGM, LTBP3, NLRP6, NRGN, OAS3, PANX2, RIN3, SCAMP4, SPI1, TICAM1, TMTC1, TUBB2A, UCP2, UTS2, ZBTB7A, ZFPM1
